Paper: PMC4261606
Gene lists read by software from the paper's tables and supplementary files (Rummagene). Names were converted to human gene symbols, whatever the organism studied; row order is not kept.

Column: v1.xml-Table_1-Gene
Genes (72): ACTG1, ACTN1, ACTR1A, ACTR2, ACTR3, ANXA1, ANXA11, ANXA3, ANXA6, ANXA7, ARHGDIB, ARPC2, ATP5F1B, ATP6V1A, CAP1, CAPZA1, CAPZA2, CAT, CCT2, CCT6A, CFL1, EFHD2, EIF3I, EZR, FCN1, FLNA, GAPDH, GCA, GDI2, GSN, HSP90AA1, HSPA5, HSPA8, HSPA9, IQGAP1, ITGA2B, ITGAM, KRT10, KRT9, LCP1, LTA4H, LYN, MSN, MVP, MYH9, NAGK, NCF1, P4HB, PGAM1, PGD, PHB1, PSMA1, PSMA2, PSMA3, PSMA4, PSMA6, PSMA7, PSMB1, PSMB2, PSMB3, PSMB4, PSME1, S100A8, S100A9, TCP1, TUBB, TWF2, VCL, VCP, VIM, YWHAB, YWHAZ
